Paper: PMC11024352
Source: Rummagene, which extracts columns of genes from supplementary tables. Genes are given as human symbols even where the study used another organism, and not in the table's order.

Column: Table_1.docx-0-Gene_Symbol
Genes (107): ITGB1, IL17A, IL7R, IL1B, ADAMTS3, CXCL12, PGF, SERPINA4, CXCR4, YAP1, PDPN, VEGFD, SEMA3C, TNF, CDKN2A, ANGPT2, EDN1, CLEC14A, NES, SHH, HPSE, CD82, S1PR1, KDR, MMP9, SIX1, EPAS1, ADM, POSTN, PROX1, KRAS, SMARCA4, HGF, CALCRL, STAT3, FOXC2, TIE1, EMILIN1, NFATC1, LTBR, NRP1, ITGA9, PTPN14, FLT4, ANGPT1, RSPO2, NR2F2, TEK, FASN, IL7, CDH1, IGF1, PDGFB, PDGFA, IL4, MCAM, SIRT2, LIMS1, CCN2, RETN, VASH1, VEGFA, PECAM1, IL24, CEACAM1, TYMP, FLT1, LGALS8, VEGFB, GATA2, NOTCH1, AREG, VEGFC, CCR7, MMP2, PDGFRB, FGF2, ITGA4, AKT1, SOX18, PTGER1, LYVE1, CCBE1, FOXC1, BDNF, ERBB2, MET, NOS2, EDNRB, CCL21, HMGB1, TGFB1, CXCL8, IL6, TGFBR1, RHOA, ECM1, NRP2, ELAVL1, MAPK14, NCAM1, LOXL2, PTGS2, TIAM1, SMAD4, NFKB1, HIF1A

Column: Table_1.docx-0-Gene_Symbol_1
Genes (101): ID1, JUN, GSK3B, MTOR, FGFR1, SYCP3, HNRNPA1, IL1A, IRS1, FGFR3, CAV1, VANGL1, TGFBI, IL1RN, IGFBP1, NOX4, TNFRSF1A, LAMC2, PAPSS1, ACVRL1, NLRC4, TBK1, ALKBH5, NME1, CCL19, SERPINE2, CDKN1A, IL13, HDAC5, CTNNB1, ETV4, FOXP3, TBL1XR1, TRAF2, RAB10, ACTN4, KRT10, PDGFC, S1PR3, MACC1, ITGA6, ADIPOQ, NECTIN4, ITGA5, PF4V1, SERBP1, PRMT5, DDR1, PRPF6, TEAD4, ANGPTL2, MYO5A, SEMA3A, ZIC2, BIRC3, RPL6, MYCN, NTRK2, ARF6, RAC1, TNFAIP6, MAFB, RIOX2, F2RL1, APOA1, CCN4, CSNK1E, CALR, IGFBP7, GLI1, CD9, ELK3, RELA, AKIP1, EZR, NOS3, SRC, SULF2, CEBPD, MTA1, NR2F1, BMX, CCL5, NFKBIA, PFKFB3, KPNA4, ESM1, TRIM3, TNFRSF6B, ADAMTS1, LCN2, U2AF2, TSG101, CD151, PABPC4, CPT1A, DDX17, ACVR2B, SPARC, LEP, EGF

Column: Table_1.docx-0-Gene_Symbol_2
Genes (94): ADAM17, PIK3CA, SEMA7A, PLA2G10, PCNA, RACK1, RHO, KRIT1, FXYD5, SERPINE1, GH1, THRB, PTPRM, FN1, HOXD10, PPP3CB, RAF1, NCOR1, SEMA3F, ITGA2, STAU1, GDF2, CSF2, EFNA1, INHBA, CDKN1B, ANXA2, BACH1, TWIST1, ROBO1, BCL2, PIM1, CYP26B1, ITGA1, MYC, MMP14, PLA2G2A, TBX1, F2RL2, MAP2K1, CCL26, TSC2, PIK3R1, NGF, NR3C1, PTGER4, MAPK3, GHR, JAK1, MIA, JAM3, PANX1, WNT5B, EIF4E, DAB2IP, EPCAM, SDC1, LMO2, PSIP1, OLR1, GATA6, TNFSF15, BMPR2, GPI, FOXK1, PLG, JAK3, RASSF8, ACKR5, EFNB2, SEMA4C, FGFR2, AGTR1, CCL2, MAPK1, PLPP3, IGF2, MKI67, SEMA4D, NTN4, CXCR2, TLR4, CREBBP, ANG, FNDC1, JPT1, NTAN1, CXCL5, SYK, NKX2-1, TRPV1, SLIT2, EPHA2, HOXD8

Column: Table_1.docx-0-Gene_Symbol_3
Genes (109): CCM2, AGGF1, PTEN, LBX1, CD36, HDAC1, CBL, SP3, NOTCH4, PELI1, IGF1R, CCNE1, ENG, RHOC, SIRT1, RNF180, NFE2L2, MAPK10, GLMN, ILK, FOXP2, CRK, NDP, TGFB2, SRY, ID2, PPFIBP1, PKD2, SP1, HMOX1, PKD1, PDCD10, TRAF6, LPAR3, AR, TSLP, SPRR1B, BRAF, LTB, PCSK6, PIK3CD, CD44, ITGAX, LGALS1, STYK1, LDHA, CDH11, CNTN1, MUC20, PDGFRA, COL18A1, COL3A1, TNFSF11, ADAM9, ACKR3, PCSK7, DEFB103B, BMP10, PTGS1, NPTX1, NOVA2, GDF15, MCPH1, SVEP1, ATG7, CXCR5, LIMA1, PLXNB1, ADAMTS14, HNF4A, RPS6KB1, IFITM2, FURIN, PROM1, FGF4, SOCS1, PIM3, LPAR1, RAMP2, HMBOX1, PLXNA1, TERT, NKX3-1, CDH5, RAMP3, CDK5, PCSK5, ARNT, PLAU, TP53, NOS1, PTP4A3, MMP13, ADAMTS2, ALCAM, SPHK1, SOX7, THBS1, RB1, TGFA, EPHB4, GREM1, ISG15, HSP90AA1, TNC, BCL6, EGFR, MAPK8, THBS2

Column: Table_1.docx-0-Gene_Symbol_4
Genes (69): INHA, CD24, CXCL9, PF4, AGTR2, MMRN2, PLXNC1, LGALS9, BSG, CD274, EMILIN2, ADAMTSL1, PTBP3, APLN, CCL8, ETS1, FZD6, PTGES, NRG1, TIMP1, FGD5, TGFB3, GRB2, HAVCR2, CXCL10, CXCL11, MIA3, CXCL13, COX5A, SKIL, MX1, CMA1, MUC1, SOX17, SENP2, TYR, NOX5, SRPX2, MLANA, DUSP19, SOD3, BMP6, ADM2, SPINT1, IAPP, CSF3, APLNR, CLEC1B, F8, KLHL6, TIMP3, FRS2, TIMP2, FABP5, CXCR3, SCARA5, PTK2, STAT2, IL17F, RUNX2, GPR151, LCP1, FOLH1, BECN1, DLL4, CXCL14, FOXF2, SKP2, FBN1
